Paper: PMC6131738
Gene lists read by software from the paper's tables and supplementary files (Rummagene). Names were converted to human gene symbols, whatever the organism studied; row order is not kept.

Column: 12917_2018_Article_1591.nxml--Gene
Caption: Primers for the CAT, GPX1, GPx3, SOD1, SOD**2**  Primer sequences used for real-time PCR amplification of selected genes in the livers of lactating goatsSOD1SOD2SOD3CATGPx1GPx3HMOX2MGST3NQO1UGT1A1TXNRD1NF-kBNrF2MT2ASRXN1MT1AGAPDH
Genes (14): NFKB1, NQO1, SOD2, SRXN1, SOD1, TXNRD1, SOD3, UGT1A1, GAPDH, HMOX2, MGST3, MT2A, CAT, MT1A
